Paper: PMC5481366
Gene lists read by software from the paper's tables and supplementary files (Rummagene). Names were converted to human gene symbols, whatever the organism studied; row order is not kept.

Column: Table1.docx-1-Gene_Symbol
Caption: control endometrium were obtained from 55 patients undergoing hysterectomies for histologically proven EC (Table **1**)  Click here for additional data file
Genes (7): CYP19A1, HPRT1, HSD17B1, HSD17B14, POLR2A, PPIA, STS

Column: fphar-08-00368.nxml--Gene
Caption: and presence of lymphovascular invasion revealed differences in STS, SULT1E1, and HSD17B14 expression (Table **3**)  Changes in expression of genes according to histopathological and clinical characteristics of endometrial cancer patientsCYP19A1STSHSD17B1HSD17B14SULT1E1
Genes (5): CYP19A1, HSD17B1, HSD17B14, STS, SULT1E1
